Paper: PMC8234940
Gene lists read by software from the paper's tables and supplementary files (Rummagene). Names were converted to human gene symbols, whatever the organism studied; row order is not kept.

Column: cells-10-01531.nxml--Primer
Caption: primers were designed using the Primer-BLAST (NCBI) software based upon sequences available in GenBank (**Table 1**)  List of primer sequences, transcript IDs and product sizes used to characterize pluripotency, metabolism and differentiationACTBPPIAOCT4SOX2STELLAGLUT1GLUT3TUBB3VIMPECAM1BMP4AFPFOXA2mOSKM
Genes (13): ACTB, AFP, BMP4, DPPA3, FOXA2, PECAM1, POU5F1, PPIA, SLC2A1, SLC2A3, SOX2, TUBB3, VIM
